Paper: PMC8129202
Source: Rummagene, which extracts columns of genes from supplementary tables. Genes are given as human symbols even where the study used another organism, and not in the table's order.

Column: 41467_2021_23189_MOESM4_ESM.xlsx-Fig_1f-Ig-IFNaVsControl1_7-19-16_DESeq2_results
Genes (32): APOBEC3G, BST2, CCL8, CHMP5, CXCL10, GBP1, GBP2, IFI16, IFI27, IFI35, IFI44, IFI6, IFIH1, IFIT2, IFIT3, IFIT5, IFNG, IRF7, ISG15, ISG20, MX1, MX2, OAS1, OAS2, OAS3, OASL, RTP4, SAMHD1, SOCS2, STAT1, STAT2, TRIM5

Column: 41467_2021_23189_MOESM4_ESM.xlsx-Fig_5a-D6_37_Combined_444TT_DESeq2_results
Genes (28): BST2, CCL8, CHMP5, CXCL10, GBP1, GBP2, IFI16, IFI27, IFI35, IFI44, IFI6, IFIH1, IFIT2, IFIT3, IFIT5, IRF7, ISG15, ISG20, MX1, MX2, OAS1, OAS2, OAS3, OASL, RTP4, STAT1, STAT2, TRIM5

Column: 41467_2021_23189_MOESM4_ESM.xlsx-Suppl_Fig_4-Gene
Genes (29): APOBEC3G, BST2, CXCL10, GBP1, GBP2, IFI16, IFI27, IFI35, IFI44, IFI6, IFIH1, IFIT2, IFIT3, IFNG, IRF7, ISG15, ISG20, MX1, MX2, OAS1, OAS2, OAS3, OASL, RTP4, SAMHD1, SOCS2, STAT1, STAT2, TRIM5
